Gene lists read by software from the paper's tables and supplementary files (Rummagene). Names were converted to human gene symbols, whatever the organism studied; row order is not kept.

Genes (1629): ADH5 CDH2 SMAD1 PCCA GOLT1B LPIN1 TIGD2 RPRD1A MYO1F CDC50B PLET1 GEMIN5 PHB2 MKI67 FBXO46 USP6NL MARF1 TENT5A JMY SLC25A5 MCC STAT3 CYP51A1 CTSA UAP1 MAPK14 EN2 ANKRD40 TRIP13 LRRC59 PMAIP1 SOCS3 TADA2B TPT1 FEZ2 CYB5R4 ITGB8 CD68 INTS4 PRAF2 ZNF280B MYO1H SNCG NUP155 AGTR1 ZNF395 PTN HMGN1 TRIO CAMTA1 MEIS1 ADAMTS17 COPZ1 SEL1L ANP32E RUNX2 CDC6 ATG3 KANK2 IKZF5 PSIP1 ZNF45 CHD8 CD81 C1D CTNNA1 SNAP29 SCIN FOXJ3 MTREX ID4 TAPT1 BUB3 ITK CNDP2 TCF4 HSD17B12 EYA4 LSM3 CCDC82 GPAM PPFIBP1 B4GALT1 HIF1A ECPAS SMAD4 ZNF236 PLAGL2 SARAF TMEM91 CYP1B1 PANX1 TPBG OXCT1 NR5A2 HSBP1 NEU1 CEP192 GNA13 CDH5 RPL7L1 YOD1 SAP30L RO60 ADAMTS5 KPNA5 TARDBP ALDH1A3 DDA1 KLF9 TPD52 PRR3 VPS36 RICTOR VPS4B SH3BGRL MYO1D VHL IKBIP DNMT1 HPR CELF1 PGM2L1 ASPH BMAL1 ZDHHC21 NCAPG IPMK UBE2J2 POGZ EIF5A2 LCORL ANTXR1 TMX3 STX5 PBRM1 PTPN3 SLC67A2 ZNF644 ATN1 CDK2 CNNM3 ZIC3 SELE SLC25A25 AIMP1 KRTAP13-2 ATCAY SDE2 MYO18A PKIA RAPGEF1 F5 LTN1 ARL13B EHD1 WDR13 SLC35A1 TOMM34 CUTA UBA1 FASN CX3CL1 PYGO2 AKR7A2 SCAMP1 VPS35L GTF2IRD2 POLL CDC40 SLC27A2 DET1 FRYL MIDN MYADM ENPP5 P3H3 NRBP1 MRS2 FAM217B DERL1 ATXN10 USP9X SH3PXD2A VPS26B DYNC2LI1 DMTF1 LRRC61 ABCF2 MYB LRIG3 ZNF207 CCL2 PDLIM5 MECP2 LRATD2 TM6SF1 CIAO1 TSLIG3B PFDN4 BNIP3 SLC1A5 ARL10 VCPIP1 SDAD1 POLR2C TFRC PPL ACOT7 RNF123 TPRA1 SLC39A10 ANP32B CREB1 SGMS1 CIAO2B IGF2R ANG PEG10 NSUN5 ARGLU1 KHSRP PIGO ITGB4 ZNF562 TIMM8A CARM1 FLI1 CCT2 STIM1 DOCK4 NACC2 SRSF1 GPATCH11 MOCS3 CDK4 PCCB EOGT PCF11 GLIPR1 MAN1A2 PLK1 PSMG1 FUT1 ANKRD2 CLINT1 ATP5MC3 PVR HNRNPA3 KIF3A DENND1B COPS3 MMUT LYSET HEMK2 DYRK3 NHERF2 ERC1 RIMBP3C CUL1 ZFP36L2 CYP1A1 GRPEL2 ARL15 ACER2 ICOSLG RPL35 ARID2 KRT6B TRA2B LRIF1 JUP NFATC2IP CFDP1 PODXL TOMM20 MAP1B REV1 TXNRD1 PRSS21 DOK2 INPP5D AGO4 USP46 CEP41 GNG12 RAB14 IL13RA1 OTULIN PRKAR2A CYP20A1 PSAP GHITM SYNE2 NCBP3 NUDT21 SOCS7 CCNG1 SLC46A3 MEX3C FOXE1 SSU72 RABGAP1 CDH13 DCAF7 DYNC2H1 PHAX APEX1 AKT1 ABI2 XPNPEP3 FAM76A CIAPIN1 AP3B2 NR3C1 NAA25 CCNK SELENOT AIFM1 LNX2 EIF4E2 CPA4 CCND3 RIF1 ANKFY1 PNKD NCKAP1 SMARCD2 ZNF500 SOCS6 DNAJC2 ANPEP TP53INP1 TMTC1 ZNF652 HOXA9 DAG1 TIMM50 GK5 MPZL1 MAPK9 MDH2 CLN8 MTFMT PEA15 DAZAP2 QRFPR COG2 SANBR CPD CPEB4 TGM2 CXCL8 SLC25A40 EIF3C ESYT1 PAFAH1B2 UBQLN1 GJB2 FAM135A ZNF724 IL6ST RAB2A AHCY MRPL16 GLIPR2 TFPI TJP1 ZNF492 ASXL2 SIK1 DMD FIP1L1 ANKEF1 TMEM167A CKAP5 CNOT12 GNAS SCO2 ARL6IP1 TMBIM6 TRPS1 SVOP DOCK1 EFNA5 XPOT PTBP2 CCR9 ZNF460 RAB3IP PARP15 WNT9B RAD1 RARS1 CDKN2A BLCAP SECISBP2 RETSAT ZKSCAN5 MSH6 GCFC2 RILPL1 IFIT5 ENTPD1 FAM91A1 MBNL3 LPIN3 FAM110A RBMS2 RETREG2 CFL2 FBXO31 ALDOA CTCFL DDB2 CEBPB ZNG1A XPR1 PKN2 FAM120A SLC38A5 RET GET1 GNB4 KIAA1586 PRRC1 GNL3L OLR1 HNRNPU EHMT2 DDX3Y RAPH1 GLCCI1 TNPO1 RHCG FKBP3 ZNF384 GAR1 CCNT1 RAD23B CHAF1B RBPJ ACACA PRKAG1 L2HGDH UFL1 H2BC5 TMEM68 BACH1 LARS1 N4BP1 STXBP2 PIK3CA ZFP36 RAB27B NEK7 POLR1B XPO1 LPCAT1 CLNS1A EPB41L2 SKI RDH11 ERGIC1 MAP2K4 KPNA1 HHIP QPCTL TGFBR3 SFXN1 TGFBR1 AURKB TRAPPC2B ZNF711 CSNK1A1L FCAMR FAM3C NT5C2 PTAR1 PHACTR2 RBM42 CLDN12 CNOT9 KRCC1 AP3D1 FITM2 INTS10 GAPVD1 KIAA1143 RNMT LRRC55 ZNF273 ABHD16A EIF3A MIER3 SRP19 EDN1 RAB11FIP4 YAP1 NUS1 SSX2IP PLEKHA5 RBAK ATP7B GMPPA GSK3B LAT2 PROX2 TSPYL1 PLA2G2C CTNNB1 EIF3G KCTD5 IL17RB SLC43A3 TM9SF3 NAA16 ECI1 ZNF431 FEM1A PLA2G2D APOC3 UBA3 MYG1 DOCK9 PCMTD1 URGCP TRAM1 MYO1E CDC37 CHURC1 NHLRC2 HRK AP1G1 MYC VDAC2 TRIM23 SIGLEC8 MCM8 GGA2 FDFT1 UBE2J1 KBTBD2 CBX3 PRKG2 TRIP11 AURKA ADAR NMD3 PHB1 COMMD3-BMI1 NASP GLG1 RAPGEF2 ZNF98 PPM1G RAP1B SCD MUS81 CDK5RAP3 GCSAM UTP14A JUNB PRPS1L1 MRPS27 YKT6 SLC25A44 PIK3R1 SLC6A17 SMARCE1 PAXX CCND1 ABHD17C LPGAT1 PTBP1 ZNF74 ZBTB20 KLHL5 RPL19 H3C13 SYNCRIP PPP5C VBP1 TXNDC5 PCNT VEZF1 KIF1B PTEN HSP90AA1 STAT5B MYO10 LIFR CDC50A IL6 PLS1 LYSMD3 SPECC1 SACM1L RSRC2 CARS2 MYBL1 C2CD2L PDK3 SETD7 POLR1G RAB30 TAF5L RNF2 INHBA NDUFC2-KCTD14 PELI1 PITHD1 ABCA1 FAR1 EIF3CL CORO2A BBS10 MSANTD4 MED30 SUZ12 AQP3 MYD88 HOXD11 VAV2 LAMTOR3 BEX3 FADD MDFIC SEPTIN11 CD47 SRPK2 ARPC3 SPCS3 TRMT1 CENPA E2F2 SAMD8 BTG2 CHEK2 SLC16A1 TMSB10 HSD17B7 ZNF394 FEM1B EFHD2 WDTC1 ALDH3A2 PITPNM3 CD109 TOMM40L CCNT2 RBM4B ZMPSTE24 MTHFD2 IER3 CBR4 PRELID1 THRB UQCRFS1 ZNRF2 ZNF493 OSBPL9 UBE2D3 MMS22L UBXN7 LIN7C TLCD5 TMEM127 WDR77 PDPR STAG2 ZWINT PDK1 MCAM TMOD3 TBC1D14 NUP133 ALDH9A1 NSD1 NOS3 TDRD6 SCN2B FOXO3 SERGEF KANSL1 LPL UBXN11 NUP93 PTPRJ PRR14L IMPA2 ARL8B ZNRD2 GSE1 RAC1 SKIC3 FUBP1 THBS2 PAM16 HERC4 SUPV3L1 ADAMTS4 CEP55 TMED5 CTLA4 DIAPH1 CD3D ZBTB43 CCNYL1 SHISA9 MRPS14 WASL TNFAIP2 STK24 TMEM254 CTSB GNPNAT1 MAFB ANXA2 DPY19L3 NOX4 ABCC4 CPT1A EIF3E UGT8 PDAP1 OXNAD1 OGA SIRAL2 KLHL11 MET SLC24A4 NECAP1 BAZ2A ATPAF1 FKBP14 TACSTD2 RPAP1 ABL2 MTAP ZNF83 FAM199X TCEA1 FMNL2 RSBN1 PATJ RIMOC1 EDNRA AKAP11 MAP3K21 RGL1 RAB32 SMAD5 TRUB2 SIGLEC10 TBCA SLC26A2 PAPOLA NUCKS1 UBQLN2 CAPN15 EEF1E1 TMEM123 TWF1 RAB6A ARFIP2 GRPEL1 ARL5A DIPK2A NSD3 NEURL1B ANKRD12 ZNF468 HOXC11 TTC3 ZNF708 RAD54L2 PINK1 DDX10 NEU3 NHS AGTRAP LIPA ERI1 MMP13 ROR1 ATIC PPIC JAKMIP3 WDFY1 ADGRL1 RORA HNRNPA2B1 PTGR3 MATR3 CS CTNND1 NSA2 EEF2 UGDH NFE2L2 PICALM TIAL1 MGST2 GSR NUP62 LCLAT1 QRICH1 RING1 SP1 SOS1 RGPD4 B4GALT7 OSBPL6 SMIM15 UBR4 EXOC3 HTRA1 MITF XKR9 ST14 SIRT1 FZD9 SFXN4 HPRT1 RREB1 PKD1 ZBTB37 SLC5A6 PNPLA4 UBL3 MTNAP1 SPANXN1 CYLD KMT2A GANAB CSRP2 KLRC3 WBP1L MEST JADE1 TOR2A ZNF154 JCHAIN TGOLN2 RAB8B SERTAD2 TRAK1 ELMO1 LIX1L SLC39A14 XPC PEX7 CDH11 RAD51 OVCA2 SNX19 WNT5A PREX1 SRCAP SNTB2 PLCB3 MKNK2 TXNIP ELL2 RPS15A EPRS1 NFKB1 CDKN1B MRPS34 DNAJB1 PSPC1 RAB6C HMGCS1 TSPAN3 ASB6 ZNF148 FADS1 CARD8 AMIGO2 TBC1D8B CTNNBL1 CREBRF ALG9 DCAF10 HMGB3 RAB34 TPP2 ANAPC16 PNPT1 ZNF800 ZC4H2 ADORA2B KDM5A CAMSAP2 ANKRD52 SOCS1 DSG2 SLC43A1 IRF2BP2 MARCKS APC DBN1 CASTOR2 MAP3K14 S1PR1 KCTD12 RTN3 METTL8 COL4A2 PACSIN2 KMT2C ORC1 IER3IP1 TRIM24 H3-5 MFF CLIP1 INTS7 SPC25 CORO1B CRAT PHGDH MYO6 MED14 DCUN1D2 PDHX POGLUT2 CHRDL1 TMEM41B SLC48A1 CELSR3 RNF152 GPT2 IL2 BRPF3 LMNB2 CSNK1G2 DCAF16 SZRD1 EPHB4 DNAAF5 WNK1 FRY ZNF254 AKIRIN1 LMF2 ZC3H6 CDV3 EIF4A1 DEGS1 MANEA DYNLL2 PTP4A1 MPRIP SEC24B WEE1 ITCH SERTAD3 SERP1 BUD31 MSH2 CELF2 PDE3A ASNS INTS6 PPARG UBR5 ZNF300 CDC42BPB BPNT2 POLE3 EGFR ARID5B SMAD2 RBBP5 UBE2G1 BMI1 CLDN1 NFAT5 NDUFS6 KDM3A KATNAL1 HSDL1 GIMAP4 FAM177A1 MMP16 CLIC4 YARS1 FGF2 TCF12 MOV10 CHTOP PDCD10 CALM3 CHMP3 ATP6V1C1 CMSS1 THBS1 PSD3 SLC7A1 CAB39L LDLR RGS6 KCNN3 STRBP SLC15A2 ZBTB38 BAG5 HLA-DPA1 PGRMC2 DNAJC19 DPF1 NAMPT CALU AAK1 SLC35F2 BCAT1 TOR1B PDCD4 KIF14 KRT80 ALDH5A1 TIMM10 MRPL18 DDIT4 GCLC SNX25 RUNX1 RNF38 PPIF DEK RP2 C3orf18 COASY EIF2S2 PNRC2 TRIM32 FAM53C FMNL3 BORCS5 PDIA5 TNIP2 PLXND1 GOLPH3 INPPL1 SPCS1 PDE12 PHLPP2 ZNF611 BAG2 ZNF329 YIPF4 H2AC18 CBS GTPBP2 LUC7L3 GTF2H5 FLT1 MECR LNPK CISD2 MAP4 USP25 ENDOU CUX1 WBP11 SNX6 ZNF445 IFT25 ADD3 CDK5 TBC1D9 TCIM MBLAC2 CD36 YWHAZ EIF3F RAB23 CRIPT ZNF703 WDR82 MACC1 KLHL42 UPF2 UBTD2 CFAP97D1 MIA2 PISD VAMP3 SLC35B4 MORC3 TIMELESS LIMD1 VHLL LUC7L2 EIF4H FAABTP ARMC2 TOPBP1 MAP2K1 ZBTB18 GYS1 GABARAPL1 SWSAP1 NLK OGFOD1 EZH1 USP53 CARHSP1 RMND5A BCL6 HOXB3 HIVEP2 SPATA13 SLC24A2 FOXO1 PAXBP1 SEC16A WIPF2 DHX40 SHANK2 AKAP10 BZW1 NPM3 ZNF878 FLNB CD2AP YWHAE SAR1B HOMEZ ZFP36L1 ZC3H11A PPP2R2A PTCHD1 PLEKHA2 VDR DR1 CSNK1A1 ARHGAP18 ITGB5 ESRRA TYRP1 DPY19L1 FGF10 ERBIN MARVELD1 NF1 PPP1R18 NR1D2 GIPC1 DPP7 MKLN1 H1-2 GLB1 ITSN2 ZNF618 SMARCA4 AGO2 RAB3B EIF3J SMAD3 ZSWIM6 CCNB1 SPIB MAT2B ZNF772 TFCP2 PAX7 NES UQCRB CRNKL1 CAB39 GDE1 LYPLA2 ZNF574 CHMP1B THOC3 ZNF561 SPRED1 MYLK CEP162 KLHDC3 PAK2 CYFIP1 FBXW7 KLHL28 UGCG SLC25A43 SUPT5H MTHFD1 VPS18 HMGN2 TIMM13 C1orf74 KDM1A CILK1 LBR MPP2 INTS8 TSPAN14 TLE4 MACROH2A1 ZFHX3 HMGXB4 SNRNP27 RCC2 GRM5 NR1H3 EXOC2 BTBD1 PNPLA8 SIX4 ACSBG1 TTC8 DPYD LONRF1 TMT1A ZC3H7B FOXK2 RIOK2 RAB11FIP2 IRGQ ETS1 ALDH1A2 ARL5B NRAS RAB5C PHF6 LUZP1 NUFIP2 CHD9 MRPS15 MSI2 PLAUR NEUROG1 NEMP1 OSTM1 CHAF1A IFNGR1 RAB6D AFF4 ETNK2 ADAM10 IKZF3 WDCP HMBOX1 MAPK13 FGF7 HSPA4L RHOA JARID2 RPTOR MXI1 RPS24 TBC1D13 KCTD3 INA HOXA13 H2AC19 CHRAC1 STAT1 MTARC2 STAMBP ELK4 SRSF2 NPEPPS AGPAT3 GPC4 FCHSD2 C6orf120 CYP3A4 TASOR IFT38 NARS1 GRIK3 FARSA STRN LYRM2 RRAGA FGL2 SMG1 SPPL2A MEF2A ZNF704 TSEN54 PTMS CRACD EIF4G2 ARFIP1 ATP6V1H IPO8 CBL RNF103-CHMP3 GSTO2 SPAG9 PALS1 SZT2 SLC7A11 BCL7C SLC7A2 CLTA DUSP5 IKBKE MAVS CCNL2 AXL SOX6 PACSIN3 ACSM2B MTMR3 RRM2 ZFP1 FOXN2 SEMA6D SLC5A5 ZKSCAN1 HK2 FOS SLC30A7 SAMHD1 CCND2 ZNF175 AKR1C3 ERMP1 GATM MIGA2 GPM6B WDR11 ZNF160 PSAT1 NCBP2 LAPTM4B TMEM170A MAP3K10 NR2F2 CASP3 JUN LRRC40 IP6K1 PLK2 VANGL1 SHC1 SLC11A2 HPS4 ACTR2 HINT1 METAP2 STRN3 TERF1 CHD7 NKX3-1 TTF1 NOLC1 CPPED1 EDEM3 HIP1R TNFRSF10A BET1 TPRKB SYPL1 RYBP CENPL PSME4 ARL6IP5 PAG1 CCDC80 PAIP2 RBM24 CDC73 GALNT11 NAA50 ZNF28 RPL39 CNOT6 CDCP1 NUDT4 ZMYND11 RNF217 HAX1 GPR27 AGL WBP4 RDH13 LDOC1 CYP2U1 FUBP3 ZNF678 VLDLR TIMCC NOB1 USP8 SLC9A4 FZD7 CBFB FNDC3A FEM1C PHF14 GMPS DNAJA2 CAT SLC35D4 SEMA6A TXNDC12 XIAP CREB3L2 TM9SF4 POGLUT3 RPS20 KCNJ10 EEF1A2 RHEB KHDRBS1 TRIM37 UBA2 MLH1 H6PD CSRNP3 CUL4B NOTCH1 GALC KIF2C POLE4 CNPPD1 PYGL SUCO UBE2D2 OTUD4 SH3BP4 FASTKD1 BRI3BP PALD1 CAPZA1 PKNOX1 MAPKAPK5 CDKL2 TSHZ3 ACOX1 HDHD5 WWC1 INPP5F ABHD5 THOC7 NT5E EXOSC2 PAOX FLNA SGPL1 SLC12A4 EML1 ADD1 HOXA10 UBE2D1 DIAPH3 SEM1 TYSND1 CTU1 ANGPTL3 BRAT1 H3-3B RCN2 KLF7 SEC24A TICAM2 KRAS HBP1 PSD4 RANGAP1 CCNA2 KLHDC8A ZNF248 DDRGK1 SLC5A3 INPP5A DUSP1 C1GALT1 RTCB NECTIN3 DDI2 ACAD8 PCDHA6 HLA-DRA CARD11 ATP13A1 ERH DHCR24 MRPS5 PALM CSE1L XRCC6 NFYC S100A11 ZNF627 DRAP1 LONP2 G3BP1 ETNK1 HAT1 ZFX RPS6 TAB2 MOSPD2 ZNF106 UHMK1 ZNF260 PTPN1 TLNRD1 DCUN1D4 NLN PRKCI EIF2B5 PALLD RGMB CNOT10 SLC30A1 UBE2H PEBP1 TP53INP2 KMT5A E2F7 YEATS2 CARS1 CRISP2 PCYOX1 ZNF714 KIF22 S1PR2 PSME3 BMPR2 MTARC1 EIF2B2 YBX3 PLEKHG7 RAI14 ACTN4 AGRN TMEM33 SOX12 LFNG PRKAR1A PLSCR1 MBD3 RCOR1 SDCBP FYRD1 THRAP3 RESF1 VCAM1 UBXN2B CCDC137 SSH2 RPS26 TPM3 SPRYD4 PRPF8 H3C15 CSF1R TAOK1 OBSCN HAL DDX17 OSBPL10 APPBP2 SLC25A19 DDB1 LY6K NOVA1 NUP42 ALX1 APAF1 MTMR6 VEGFC MASTL TMTC3 SPI1 ELOVL7 ICAM1 FNDC3B RBM22 GEN1 LEPROT FOXK1 LEMD3 TFAM CDH6 ACTG1 XPNPEP1 UFM1 COLGALT1 CEP83 CCN1 SLC33A1 ATL2 RTF2 RNF139 CEP120 HNRNPF EBNA1BP2 PHC2 CLDN16 SPIN1 GPBP1 SETD1B PAX3 ATP1B4 PPP6R1 ACBD7 EXOC7 PUS7 PCGF5 NCAPD2 CNN3 NOTCH2 TSR1 CLTC FHL2 LCOR EIF5 MED13 RSF1 SIN3A FRRS1 PCDH9 UBXN1 TWSG1 LIN54 BRIX1 FSTL1 PSEN1
Column: 41598_2023_46516_MOESM5_ESM.xlsx-net-Unnamed_1
Caption: the KEGG pathways in which their targets are involved (Fig. 5c and Supplementary Table **4**)  Supplementary Table 4

Paper: PMC10636008
